Paper: PMC7689346
Source: Rummagene, which extracts columns of genes from supplementary tables. Genes are given as human symbols even where the study used another organism, and not in the table's order.

Column: Table_4.xlsx-Sheet1-Table_S4_Differentially_expressed_genes_in_the_Intermediate_subtype_of_ASD
Caption: Differentially expressed genes in the Intermediate subtype of ASD  Click here for additional data file
Genes (354): ARSH, ANKRD13D, CCDC62, CCR8, XAGE2, RBBP6, NXPE2, TAS2R38, CELSR3, LDHC, MYO19, KLRC1, CELF4, IGFBP3, CD163L1, LCE3E, IL17B, SOCS5, C20orf204, LAMC2, CCDC122, ZDHHC4, KIF9, CENPH, CCDC148, DUSP15, HHIP, DDR2, CCL21, OR1A2, IRS1, CLEC6A, MTRR, DLGAP2, PF4, BACE1, LST1, PKN1, OSGIN1, ABI3BP, NPTX1, TMEM260, BTNL2, CTTN, PDLIM5, H3-5, ASB10, GALNT10, RFXAP, TRIM33, PTPRC, ZNF77, GPRIN3, FOXO3, AGTRAP, SLC22A1, OR4F15, QTMAN, PXT1, OPALIN, ZRANB3, CERKL, GMCL2, MPST, GEMIN7, LCN9, SPTB, EEF1E1, HYAL1, TMEFF2, CA1, SMPD3, SAXO5, PPIL2, NEBL, TAS2R5, FCRL5, SPATA21, AGAP1, RASL11A, SIGLEC12, SPRY4, PDE11A, OTOA, RASL10A, WNK4, DUOX2, RARA, CNTN5, ZIM3, CCL15, SLC3A1, MCAT, CARD14, NLRC4, ASCL3, CLDN6, HIGD1B, ADAMTS8, NPTX2, ZCWPW2, GPR142, SLCO1A2, EPB41L1, LRR1, NUP43, CPNE4, DEFB129, DTNA, IGFL4, CDY1, HAPLN1, ANOS1, C17orf75, NEFL, CCDC150, UNCX, SLC24A4, ALDH1A2, SYT4, ZNF350, FBXO44, ABCG1, TTC21B, IKBIP, ACVR1B, PCK1, DOCK5, AGPAT3, CDCP1, AKAP7, IL5, RERE, ASGR2, TBC1D25, CD200R1L, RCAN1, OR51M1, ABTB3, DIO3, TTC23L, MTERF2, MFAP3, KNDC1, BICD1, ADCY1, S100A16, OR1E2, EME2, LYPLA1, RCN1, PRH1, CEP131, MRC1, MAGED2, HCN2, SLC30A2, F10, CSF3, FOXE1, ABCC8, DACH1, FGF18, TBC1D2, ETV5, DPEP2, PCDH7, VGLL2, SIGLEC7, HSP90AA1, GLT8D2, SUGCT, ZP1, ATOH1, PKIG, OR1N1, ARSA, E2F6, PHKA1, CACNB4, MATK, DEGS2, ATP6V1B1, PRSS1, PRELID2, DDX11, UBTF, PCDHGA8, CRYM, LAMA3, TMPRSS11A, PRTFDC1, WFDC5, C12orf42, CD8A, KCNC4, DIP2A, IL20RB, ATP8B1, HELQ, FBLN1, SHD, MYH14, UBE2Z, MS4A6E, ASIC2, TRIM3, CDH24, NPY2R, CCKBR, KCNIP4, TLR4, H4C4, ELAVL3, DOC2A, ILDR2, IL20RA, GDA, TMEM121B, UBXN11, PCDHGA12, GREB1, PPP1R2B, PICK1, OR5M8, OR1L4, ADORA1, STYX, PALM2AKAP2, TMIGD1, OR1S2, CYP2C8, SPPL2B, PPP4R2, TSSK4, SNX16, KRT1, INPP5J, HPN, C1QL3, MRPL10, CPZ, HR, POMT1, KCNQ1, MYBPHL, FABP2, ALDH3A1, TMEM63C, ADGRV1, RALGPS2, OR4D10, UGT1A1, LDHAL6B, TGIF1, FMO5, TRIM55, TGM3, TMEM202, NTF4, LBX2, RASL12, SPDYA, TRAF4, OR2K2, ACTL7A, CLUL1, DKK1, IGSF11, FSTL5, HYDIN, STC1, GPR75, DNER, SLC12A1, C6orf58, AP1G2, MAPK7, OR14I1, ABCC9, RGS3, LRRC17, OR3A3, DRD3, PPIL6, FSHR, DSEL, PCDHB3, TTR, KCNH1, APOBEC2, MPO, AIM2, SLC7A4, BLID, ABCC11, LTBP3, DMD, LOXL1, PPCDC, NLRP3, TMEM89, C5AR1, NFAT5, GCOM1, GGTA1, TECRL, CFAP68, CPA5, DRAXIN, BANF2, NETO1, MAGI2, TBX10, NALF1, FLT3, MYO7B, C9orf152, NIBAN2, RAB32, HAP1, UNC5D, PHYHIPL, ZPBP, PAG1, MFSD6, HOXA3, TAS2R42, IQCE, NUP155, GDF1, RCVRN, LIPI, VSTM4, SVOPL, PRR36, DCC, C10orf90, GFI1B, FRMPD2, MASP1, HOMEZ, PHLDB1, SLC7A14, HK1, EGFR, KLK3, FGFR3, MAGEC3, OR2B11, IGSF3, TET1, FHL3, DAPL1

Column: Table_6.xlsx-Sheet1-Table_S6_Differentially_expressed_genes_in_the_combined_case_group
Caption: to assess the result of heterogeneity reduction in identifying DEGs and associated biological processes (**Supplementary Table 6**)  Differentially expressed genes in the combined case group  Click here for additional data file
Genes (342): OR10H4, LHX3, TTLL2, GSDMC, NECAB3, F8, MAGEA11, C1QTNF12, CHRNA1, GUCY2F, OTOP1, IL33, RSPH14, CNKSR2, RASSF1, RAD51D, ACSS3, DENND2B, SATB1, TMPO, FBXO32, SLC6A11, ZNF804A, GAL3ST3, CCDC117, HGF, CNRIP1, KCTD8, SOD3, RUNX1T1, FAM149A, MAFK, NXPE4, CLHC1, UBTF, HBE1, WWP1, MAML1, ZNF219, ANO7, PNLIPRP1, LILRA5, KCNG3, SCN5A, LIG3, CDKN2C, MAP3K7CL, ZNF117, CYP2C9, EGFL7, KRT1, SZT2, QTMAN, RHOJ, PCDH7, CD5, OR10Z1, CASP5, PPCDC, IQCF1, KIF9, LYPLA1, CRCP, ABI1, CNKSR1, KIF25, EFEMP1, FLT3, RASGRP2, MS4A12, NPY2R, TERF2IP, COL10A1, IL4, KCTD4, HPD, TTC23L, RGS12, CCNB3, SCGB1D1, B3GALNT1, TFAP2B, HAPLN1, FAM174B, TMTC1, ASB10, LCE3B, LIM2, ODAD4, KCTD14, P4HA3, MAP4K4, ALX1, ASCL2, UGT3A2, UBE2W, SPTB, PDE11A, OR8H2, OR2M2, GAD2, ZNF284, ADGRF1, MARCHF5, ITGA3, PDE9A, PITX2, NR1I3, PRAMEF10, SHH, FOXR2, TBC1D14, ANGPT4, TAS2R42, GUCA2B, KLK3, H4C4, ABCC11, TMPRSS11A, RHBDF2, GCNT2, RASL10A, OR10H1, LENG1, ART5, NR5A1, AIM2, CNTN5, FBXO24, OR8U3, SEMA6D, GJB3, CCNJL, P2RX3, PCDHB1, NET1, RAB3C, LCN2, NR2E3, AMPD2, WFDC5, CRYBA2, OR1N1, DZIP1, GMCL2, CPA5, TINAGL1, CSF1, TTYH1, GATA5, MARK2, OSR2, SIX1, NR1D1, SLC38A3, SYNE2, OR4D10, SIGIRR, CDH15, RGS11, TRPM5, PHF2, PRAME, NXPH2, GLIS1, MAB21L2, MITF, IL31RA, TRPM1, MARCHF10, HYAL1, FLRT2, LCE3C, ULBP3, SPATA7, HOXC6, C1QTNF1, ARNT2, PPARGC1A, TFPI, STARD13, GKN1, ASGR2, CLUL1, ACTL7A, ULK1, AMPH, TBATA, MEPE, B4GALT4, HCRTR1, ADGRG2, BMP10, ZFP64, AFF2, ERICH6, JRK, DRC1, C14orf39, KCNJ1, FEV, CARD14, TAFA5, POGZ, AKAP7, OR2A14, ZNF777, ADD2, CBR3, KLHDC7A, SPATA21, TRIM16, BTNL2, PDZD11, PPIP5K2, OR7A10, PLAT, MCAT, NOG, GPALPP1, TNFSF13, CNIH2, DSCAM, PCDHGA1, BGN, PLEKHM1, BMX, CLEC4G, ITGB1, HEMGN, SPAG11B, FGFBP2, RPS6KA2, ACKR4, CHRNB2, FAM20C, C21orf58, SPRR3, GALR1, DISC1, OR3A3, IZUMO2, GPR107, ZMYND11, FHL3, CRYM, OR2K2, BEND7, FBLN1, PAH, TNRC6B, NIPSNAP3B, RGS13, MXI1, ETV5, IGSF11, LGR4, CNTN2, LYST, TET1, RREB1, ASIC2, PURG, FLAD1, KIFC3, ZNF142, FRMPD2, RASL12, HOXA3, KRT77, PRTG, SLC22A1, GRHL1, TPTE2, EPHB2, THSD1, TTC9B, AADAC, TMEM102, PHLDB1, FGF18, OR10V1, PLEC, RUFY1, ZBED2, IGDCC3, SKP1, ASPDH, CADM3, ZDHHC4, OTUD4, GRIK2, ERMAP, C12orf42, COL25A1, OR1L4, OR5M8, CCR9, ZP1, DACH1, PABPC5, TMEM119, MED31, OR4F15, MAGEA8, S100A6, PTH2R, C6orf118, POMT1, SERPINA9, MOV10L1, OR10A4, OR8A1, LDHAL6B, GGA1, MS4A6A, DUOXA1, RASL11A, GREB1, AOC2, TERF1, CYP4F3, DUSP15, DSPP, HHIP, AKAP11, IFNA17, EIF4G1, DEFB126, SCML1, OR6C3, MSRB3, RAVER2, PTPRE, TPD52L1, ZDHHC11, KLK9, PHKA1, ERBB3, OR14I1, TNFRSF8, PKP1

Column: Table_3.xlsx-Sheet1-Table_S3_Differentially_expressed_genes_in_the_Language_subtype_of_ASD
Caption: to 765, 377, and 270 DEGs for the Language, Intermediate, and Mild subgroups, respectively (**Supplementary Tables 3**)  Differentially expressed genes in the Language subtype of ASD  Click here for additional data file
Genes (730): MAGEB1, VPS16, NAT8, NRXN3, PSD3, DNAI2, PRRC1, POLR2J, PCDHB1, TMPPE, THAP7, DOK7, NAGPA, LAT, EIF6, RENBP, SLC5A9, GPIHBP1, DEFB134, PIK3CA, FAM219B, KLRF1, OR2L8, PM20D1, DDX50, GNAZ, NKAIN2, ARHGAP25, MRTFB, CENPE, MOGAT1, PRDM1, PRKAG2, MTMR14, MTMR1, C5orf46, GLI4, ZNF620, CLK2, RTN4R, IGIP, PDE7A, TEX261, DROSHA, MICALL2, VPS39, CTBP2, ZSCAN2, CYSLTR2, PCTP, TIMD4, DNAJA4, CLDN5, AGL, SLC6A5, IL5RA, DHX34, IL3, GNGT1, SCN4B, MAP2, FBXW5, ACTN1, HPCAL1, PTPRE, PPM1E, UFSP2, SRGAP3, STX5, TMPRSS7, FGF5, FOXN3, NAA35, BPGM, ALOX15B, HMMR, PTGES, PSPH, ZNF718, ANLN, DNAH3, TRH, OGDH, AOAH, CFAP251, KLHL4, SPATA13, SLC23A3, TTYH1, MYO16, CPXCR1, ATP13A4, C1QTNF7, SOX18, AMIGO1, GPR150, IL4, CHEK2, DEFA4, SEMA3B, TEAD4, SYNGR1, KIR2DL5B, SACK1A, RSBN1L, ATP6V1F, IER5, CDK11A, SLC7A8, ZCWPW1, RNASE13, SERPING1, RNF24, KRTAP12-1, H1-0, TMEM223, ATP6V1B1, SOX15, SLC12A9, PNLIPRP3, PHF6, RSPO4, RASA1, TG, GNAS, HPS1, NR2E3, NOM1, KIF21A, IL21R, GAB1, PLP1, SPATA6, ZNF365, CDH7, SORBS3, F7, ARRDC2, APBA1, TULP1, DHRS12, CRYGA, NECTIN2, MC1R, INPP5K, ETAA1, SNX14, CRYBB1, ME1, OR8D1, LYSMD1, TIGD6, NRP2, ANKRA2, PCDHAC2, FFAR3, RMI1, RHOV, PRR15L, ADD3, TYR, CTSH, SLC13A3, ARFIP1, AK9, BRD9, KCNG3, HIPK4, PPP2R2B, A1CF, KRTAP26-1, DCTN1, PSMD9, PCDH9, SNX20, GALNT5, SLC22A6, LACTB, APBB3, HYDIN, CPED1, TSC22D1, GLIPR2, JPH4, TRIM59, ZMYND15, LANCL2, MED15, UGT1A4, GDE1, COQ10A, PAG1, ASCL3, PCDHA1, HNRNPA1L2, NBEA, IDO1, OR5AP2, FMNL3, OR51A2, MAML1, GLYCTK, ITGA8, WDR74, GTF2A1, SSB, RADIL, MPPE1, PCGF1, ENPP6, UBXN11, HSPB8, SLC2A11, TMEM255B, CNTFR, ALS2CL, LRGUK, NOXO1, MPPED2, MAP4K4, WDR7, CFAP206, MS4A3, AASS, TAF1A, MAPKAPK3, TEX12, MEIOB, NR5A1, HRNR, ADAR, EHMT2, KAT14, PCSK6, OR10A4, LRWD1, CIROZ, ANKRD26, MAGEA10, SH3BGR, PPP1CB, GJA9, ECE2, LRP1, ATP1A4, IL4R, VPS50, PDLIM5, PTPRR, POT1, CPLX2, SACK1C, VAMP1, SORCS1, MSTN, PAQR6, CHRD, PDLIM2, KLF4, SLC49A3, TM4SF4, ATXN3, PRKACB, TOR1AIP1, RAB40C, RARB, C19orf18, SARM1, PLCL1, OR1A2, RNGTT, YOD1, OR2M5, OSBPL6, KIR2DL4, ASPM, MKKS, PMEL, RXRG, GLIS2, WASF1, KCNC4, SLC18A3, YJU2, OR5AC2, NLRP9, HR, FUT6, NAP1L3, FZD6, GPM6B, POMZP3, ENAH, SLC6A13, OR8B8, AVPR1A, CD8B, SYT3, SPINK9, CAPN3, RSPH3, NRAP, MMP23B, SLC47A2, AASDH, DAPK2, CHP2, SYNE4, AGAP3, RGS11, DRC10, EEIG2, PTPDC1, PCDHB14, PCDH10, GABRA3, PARG, TCIRG1, TAS1R1, FOXJ2, WHR1, GPR65, GLYATL1, TTC33, CRAMP1, CYB5D1, PITPNM3, B4GALT2, THPO, EML4, WDR55, SPAST, SLC22A24, SIRPA, ZBTB18, ME2, TSGA10IP, KCNK2, TRIM15, GABRR1, LILRB3, ATXN1, CAST, C1orf50, KAZN, RASL12, MCRIP1, ITGA3, HRAS, BAIAP2L2, SLC41A3, NUDT16L1, TRMT61A, BUB1, UCHL1, BRIP1, GUCY2F, FGF10, TMEM14C, KALRN, XCL1, GNAL, PABPC3, NHLRC4, ZNF598, ENC1, RTP5, SMPDL3A, CRY1, NEK6, IL37, DISP1, ABCC5, ZFPM2, NTRK1, DMRTB1, ZNF205, PKHD1, PCDHA3, RPL10, DEPDC5, ARMC12, CSF2RA, HAGH, LMOD1, MYH4, KSR1, TEX55, ACADSB, BRMS1, ART1, GABBR1, FKBP1B, KCNAB1, B3GALT6, FBXO10, FN1, KIAA1191, FANCL, HOXB7, ZNF16, SAXO5, KIF18B, HECTD2, RRAGC, CAND2, MASP1, ASB10, CYP11B2, MICAL2, WDR89, ADGRF1, NRF1, P3H3, GIP, C19orf25, METTL2A, CFAP221, JADE1, MTO1, OR5W2, SYCP3, SHISA6, TTPA, SYNPO2, PAPPA2, OR3A3, TRIM72, CXCL16, SCARF2, SLC12A3, ZCCHC10, MFSD12, NAT16, AMBP, PJA1, ZSWIM3, ME3, SIX4, TMEM98, CHI3L1, MYO5C, GTF2IRD1, RCCD1, BAIAP2, MED31, WFIKKN2, CAMTA1, TIAM2, GIPC1, EYA4, UROC1, CARD14, ZFYVE16, SUPV3L1, STRA8, SLC8A3, B3GAT1, HEY2, ACO2, BRINP3, ATP5PD, ACOT12, OR10K1, KBTBD12, CXorf65, ATRX, BRPF1, SLC6A1, ADGRF3, PIP, MTPN, PPP1R17, CRYBB2, BORCS6, MATR3, MNAT1, OC90, ADAM22, ZBTB39, TEKT5, MEIG1, FBXL15, ANAPC11, GADL1, PODXL, OTOP1, ERBB3, CDH22, VRK2, CLCN5, MPRIP, ANXA9, PAM16, HDAC5, FZR1, TPM2, SUSD2, MORF4L1, SPATA7, RPS15, SST, GATAD2A, DLGAP4, PLIN1, TPTE2, SYNE1, DIO3, FERMT3, PNMA3, DOCK4, OR13C2, SOWAHA, TSSK4, ZZEF1, MBD6, COL6A3, FGF12, MAPK7, MRNIP, SNPH, CPNE4, KIF2B, RBFOX1, CHRNA4, PRR5, INTS2, SPNS1, MLXIPL, SGF29, OR4X2, B3GALT5, KHDC3L, GRB14, LSR, ADAMTS20, CTSS, TM4SF19, COMMD9, FAS, VCX3B, LRRC7, DEFB128, RING1, PRAMEF10, RAD51B, RSPO3, ZNF28, MLC1, LRRC27, ITGB1, GSTZ1, ITSN1, DDX54, MRGBP, BARHL1, PCGF2, LIG4, PTPN18, SLC9A2, NEBL, PTH2R, PPP1R13B, MIB1, ZNF160, HECW1, PRKCZ, LSAMP, TEX35, SEC63, IFNA21, SLC38A8, GAPT, IL1RAP, MAD2L1BP, ZNF593, HINFP, VWA1, WNK3, HOXA2, FOXC1, ERVMER34-1, AREG, PPM1B, RFXANK, SORBS1, KLHL21, BCL9L, MIA2, GABRG3, NLRP3, OSCAR, GYG2, WDR20, DPYD, ADORA1, ACOX2, TEX29, PHTF2, PTGS2, CCDC121, TUBGCP5, SLC45A4, PMS2, RHBDF2, TNIP2, MASTL, SOCS2, MAPK12, BEND7, CCDC184, MSX1, KCNIP3, PIGO, ARMC6, GJA5, DVL2, KCNJ8, CCL11, NCBP3, RHBDF1, SMDT1, MARS2, WDFY3, SLC9A7, DSCAM, RBM41, SLC43A1, GRM3, FAXDC2, NISCH, DYNAP, CTRB1, HSD17B14, FJX1, KCNA3, IMMT, GPR37, SUMO4, COMMD4, SUCO, PDE5A, TMTC2, RPLP0, PAMR1, RASGRP2, UHRF1, RALGDS, WFDC8, COL13A1, MAP4, AJUBA, TRAPPC10, NRG2, AIFM1, HPD, TEX9, MRRF, RSF1, ATP6V1E1, ARMH3, HOXA3, RFK, OR2B6, TRIM24, HIF3A, SLA2, ARMCX5, PPME1, E2F1, FZD7, CIITA, PRKCB, RBM24, KBTBD11, OR6C74, ALDH3B1, CHRND, CTNS, HDAC9, RORC, TRPT1, ABR, MCOLN3, NANOS1, KRTAP5-2, OR1F1, CLCN7, BMX, AAK1, FLT3LG, DDX59, EPHB2, NECTIN3, ZNF189, MEGF10, CAV3, RAD21, SLC7A3, SRP72, CCDC144A, PSMA1, PLAC8L1, ARPP21, EEF2KMT, PRR27, TRIM39, PTPRU, PSG4, ADARB1, SULT1E1, TMEM106B, PRSS27, TSPAN17, PI4K2B, GIPC3, MYH14, SYCP2, CDK20, SNRPN, SPPL3, UGT3A2, HMGA2, ERF, CASP5, CDON, AMPH, TRIM54, SCN1B, DIAPH3

Column: Table_5.xlsx-Sheet1-Table_S5_Differentially_expressed_genes_in_the_Mild_subtype_of_ASD
Caption: resulted in a total of 774, 384, and 274 differentially expressed transcripts corresponding to 76**5**  Differentially expressed genes in the Mild subtype of ASD  Click here for additional data file
Genes (256): KPNA5, EDNRB, P4HA3, NR1D1, TNFRSF8, MEP1B, B3GALNT1, FNDC9, POLN, GIPR, SPINK4, MS4A3, DDX39B, CTRB2, TBATA, CARD6, C8orf48, TMEM40, OR10H1, PAX3, NET1, FBXO32, GPRC5A, FAM13A, S100A6, ATG9A, KASH5, PRDM5, ZNF595, SIAH1, MMP10, OXGR1, PCDHB7, RGS12, MYO19, LILRA5, TPTE2, QRFP, CASP1, TTC9B, RCN2, NSD2, USH2A, LAD1, LIG3, LCN2, REST, RER1, ZFP2, ZMAT1, ANO7, SLC37A2, WDR31, CHI3L1, CIMAP3, KRT77, NOX4, GLIS1, SPECC1, HBE1, DENND2B, DOCK1, SHQ1, PTPRE, RASSF10, HAS3, CPA6, ERBB3, DSCAM, MATN2, KLK3, GRM6, IFNA16, USP20, CD247, PHYHIP, CAVIN4, MS4A6A, ZDHHC11, NKX6-2, PCDHGA4, MATK, MAP3K9, RAVER2, CRCP, AADAC, FRMPD2, COX4I2, TRIM16, RAP2B, TMEM119, DEFB121, NNAT, LRRC3B, CKMT2, MITF, UBXN11, EYA1, COL10A1, OR2AE1, SCN5A, OLA1, FLG2, S100A3, SCART1, RSPH14, DRC1, SLC35E4, ARNT2, NRXN3, ASPDH, LOXL1, BMP2, CEACAM3, CPNE2, TRPM1, ZNF117, TMTC1, KCNC3, VENTX, KLK9, NR1I3, ARL13A, C19orf18, STAR, LHX3, TINAGL1, SLC7A4, DCN, CELF4, LTK, PRKCZ, CDON, SCN3B, NXPE4, LCE3C, KRTAP23-1, H4C4, NR4A1, IQCF1, ZNF174, POGZ, SLC13A5, MS4A12, PRAMEF10, NKX6-3, SRGAP2, ADAMTS9, SLC6A11, PTPRM, NIBAN2, TOM1L2, NIPSNAP3B, EIF6, SELENOV, FOXP1, LIMS2, AFF2, ZPLD1, CADPS, ST8SIA1, COL4A1, CADM3, HRNR, OR8U3, SRRT, EPHA3, CCDC54, A2ML1, ARHGAP36, PANK3, SATB1, TMEM179, C8B, STBD1, SPANXN1, CLHC1, CCDC177, KCNC4, DCLRE1B, ZNF407, ANKRD1, GSDMC, CLCC1, DGKB, AMPH, DNMT3L, ADH5, FAM13C, BNC1, HNF1A, DLX2, NRXN1, IGDCC3, SPOCK3, PRSS50, APOB, RIPPLY3, TNRC6B, SYN3, CDH19, PPP4R3C, EIF4G1, LNX1, TUBGCP3, ZNF33A, GABRB3, ERICH6, GGA1, DGKI, GJC1, FMR1NB, DDHD1, FXYD3, ST6GAL2, C10orf53, CEP76, NME5, FLAD1, SHE, A3GALT2, SEMA6D, OR4B1, TAS2R40, USP1, PSMD13, ASIC2, SYNE2, ADD2, RUFY1, GUCA2B, KLHDC7A, GATA5, FYB1, SPATA3, DLK1, DDX52, REDIC1, CATSPERG, ERMAP, CHRNB2, GAD2, RUNX1T1, JPH2, CCDC73, MARCHF10, KRTAP20-1, CDH5, PALM2AKAP2, PCDH19, SPTB, KCNK2, THSD1, SCARF1, TNNI1, FOXR2
